Paper: PMC12869059
Source: Rummagene, which extracts columns of genes from supplementary tables. Genes are given as human symbols even where the study used another organism, and not in the table's order.

Column: mmc1.xlsx-Sheet1-Supplementary_Table_1_21_Types_of_Post-Translational_Modification_Gene_Sets
Genes (48): AADAT HDAC7 HDAC6 HNF1A SIRT7 HDAC9 KAT8 PBRM1 KAT7 SIRT2 HDAC4 KAT5 KAT6A EP300 BRD2 ESCO1 FGR HAT1 KAT14 GTF3C4 KAT6B KAT2A PAG1 SIRT3 ESCO2 KYAT3 SIRT5 NCOA3 HDAC10 HDAC3 BRD3 ELP3 BRD4 SIRT4 SIRT6 HDAC2 GOT2 KAT2B HDAC11 SRC HDAC1 ACAT1 BRDT EIF6 SIRT1 HDAC8 CREBBP HDAC5

Column: mmc1.xlsx-Sheet1-Unnamed_1
Genes (33): ASPH SUCLG2 EP300 ACOT8 RYR1 ACLY OGDHL NUDT7 OXCT2 SIRT7 KAT2A SUGCT SIRT5 ALB NUDT19 CPT1A PAG1 OGDH MMUT ACOT4 ALAS1 NUDT8 SUCLG1 SUCLA2 DLD OXCT1 DHTKD1 DLST CACNA1S ALAS2 YEATS4 KGD4 GAPDH

Column: mmc1.xlsx-Sheet1-Unnamed_2
Genes (10): SIRT5 NUDT7 NUDT19 MLYCD EP300 NUDT8 PAG1 KAT2A ACACB ACACA

Column: mmc1.xlsx-Sheet1-Unnamed_3
Genes (19): DPF2 SIRT2 HDAC1 YEATS2 KAT2B HDAC2 SIRT3 KAT8 KAT6A CREBBP KAT2A EP300 TAF1 KAT5 PAG1 SIRT1 HDAC8 MLLT3 HDAC3

Column: mmc1.xlsx-Sheet1-Unnamed_4
Genes (5): SIRT3 EP300 HDAC1 HDAC2 PAG1

Column: mmc1.xlsx-Sheet1-Unnamed_5
Genes (314): ZYX RPL13 CHD4 RALYL VIM PHC3 H2BC21 H2BC9 JMJD1C LDHB DDX46 TKT NONO KHSRP H2BC3 RPS23 RPS11 DDX42 CWC15 SMC3 H2AJ HNRNPL BOLA2 TPR S100A11 CEBPZ JPT2 RFC4 S100A4 CFDP1 KIF2C H2AX CBR1 PCBP1 BRD4 CHERP MAPRE1 HMGN3 RBM17 SRRM2 GAPDH HSPE1 H1-2 RBMX NUDT21 EDF1 TMSB4X EIF3D FLYWCH2 PFN1 MBD2 CDC5L WBP11 BCLAF1 CALR ILF2 FABP5 UBE2E1 UPF1 SRRM1 H3C1 RPL14 SH3GL1 GIGYF2 CNN2 KRT10 ALDOA LEMD3 PTMA SMARCC1 DHX9 THRAP3 MPHOSPH6 RPL24 RPL29 HMGN2 H2AZ2 MNDA ARID3B ENO1 DECR1 MKI67 CACYBP XPO5 ALYREF PPM1G SARNP EAF1 PABPC1 MAP2K4 H3C15 ZNF280C NCDN IFI16 TP53 ENSA MTA1 PRKDC RPL22 RAN EIF3J DDX41 GTF2F1 TERF2 PPIA EEF1A1 U2AF2 ARID3A SF3B1 RPS27A NSUN2 NUP133 ZNFX1 NPM1 SPR RB1 BZW2 THUMPD1 ARID1A PARP1 RACGAP1 CDYL SMARCA5 ZRANB2 H4C1 HDGF SET PKM JPT1 H2BC15 MTA2 IK H3-3A HNRNPD UBE2M RPL5 HMGB1 PRAM1 HDAC1 BTF3 IARS2 CSRP1 HNRNPC CALM1 ALDH1A1 POLDIP3 RFC1 SF3A1 HMGN4 MYH13 TRIR EEF2 GFAP PABPN1 MBP KHDRBS1 PPIL4 HEXIM1 DDX39B IKZF1 PSME3IP1 DDX18 NUCKS1 PCBP2 HNRNPH1 LRPPRC H2BC13 SUMO2 ACAT2 ADAR RBM25 NOC3L CDV3 PPP1CC ADNP H2BC12 DFFA PCNP NOP2 TMA7 DDX17 NUDT5 SNRPA1 HMGN1 PRPF6 FKBP3 RIMS1 RBM10 LGALS1 HDGFL2 ARPP19 C19orf53 STMN1 H2BC18 HNRNPA1 KRT1 U2SURP PDAP1 ZC3H18 COPS4 G6PD ECHDC1 ALDOB PPP1CB HSDL2 EIF4G2 EHMT2 S100A6 GATAD2B LAP3 SFPQ MAGOH NHLRC2 NEFL SAFB DDX5 RECQL RBM39 CRABP2 TCOF1 H2BC14 DDX21 EIF4G1 LCP1 CD2BP2 ILF3 RRP1B ZMYM3 TMPO GATAD2A SRP14 H1-3 CCNA2 MSN DHRS7 YLPM1 CBX5 WDR33 H2AZ1 HNRNPK TRIM28 ZC3H4 EMG1 PAK2 NUP50 THOC2 TPM4 MAGOHB CSRP2 DDX39A LSP1 HLTF PES1 ALB ZNF207 XRCC4 RANBP2 RBM14 TSSC4 H1-5 VARS1 HMGA1 PGK1 HNRNPM ACIN1 TOP2B NUCLEOLIN SSB EEF1G CALD1 PRCC FUBP1 HDAC2 GTF2I ZNF706 HNRNPU SMARCC2 PRDX1 PDLIM1 PHF6 CCT5 DDX3X ARGLU1 H2BC17 BZW1 PCMT1 IRF2BP2 HNRNPF WAS WIZ PSMC1 PTBP1 MDC1 RSL1D1 NOLC1 PFKP H2BC26 CBX3 PSMA7 SOD1 AHNAK PPP1R2B H2BC5 SATB1 CNN3 EIF4H HCFC1 DHX16 RCC2 PFKM CALML5 RPA1 SUB1 FAM50A

Column: mmc1.xlsx-Sheet1-Unnamed_6
Genes (38): ABHD17A LYPLA2 ZDHHC9 ZDHHC7 GOLGA7B ZDHHC20 HHATL ZDHHC22 ZDHHC18 ZDHHC19 ZDHHC8 ABHD17B ZDHHC13 SELENOK PPT1 ZDHHC1 ZDHHC14 ABHD17C ZDHHC21 ZDHHC23 ZDHHC3 ZDHHC2 ZDHHC15 ZDHHC17 GLUL ZDHHC11 PORCN ZDHHC16 ZDHHC4 HHAT ZDHHC24 GOLGA7 ZDHHC5 ZDHHC6 CLIP3 LYPLA1 ZDHHC12 ZDHHC11B

Column: mmc1.xlsx-Sheet1-Unnamed_7
Genes (16): RP2 PPM1A CYS1 ARL3 SIRT6 HADHB ACADL NPHP3 UNC119B ARF1 NMT1 ACADVL HADHA PPM1B NMT2 ARF6

Column: mmc1.xlsx-Sheet1-Unnamed_8
Genes (408): TRAF3 UBR1 LTN1 ZNRF2 CBLB TRIM64B AKTIP WWP2 LONRF3 RSPRY1 RNF103 UBR3 TRAF7 RNF6 LNX1 RNF24 PLAG1 TRIM72 RNF212B ZNF511 RC3H1 BMI1 HERC5 KMT2C NOSIP RNF111 RFPL1 AMFR NFXL1 TRIM47 RFWD3 UBE2B TRIM58 UBR7 PRPF19 RNF208 UBE2T RNF186 RNF212 RNF14 CBL RNF125 RNF133 NEDD4L RFPL4B RNF40 TRIM74 TRIM64 TRIM48 PRKN BFAR UBE4B TRIM50 RNF151 TRIM49D1 TRIM27 RNF168 TRIM42 MKRN3 RNF4 UBA1 DTX4 UBE2S TRIM62 LRSAM1 MID1 PLAGL1 TRAF6 HACE1 TRIM26 MYCBP2 NSMCE1 MDM4 RFPL3 G2E3 UBE2L5 SIAH1 RNF11 TRIM59 TRIM64C E4F1 RNF166 RAPSN UBA3 RNF220 TRIM4 TRIM71 TRIM31 RNF8 TRIM73 RNF39 MEX3C TRIM25 TOPORS UBE2Z RNF183 TRIM46 UBE2Q2 RNF41 MID2 CDC34 RNFT1 UBA5 TRIM36 RNF144A RNF149 TRIM33 HECTD4 TRIM35 MKRN2 PEX12 NHLRC1 SCAF11 HERC2 IHO1 PJA1 KMT2D TRIM37 DTX3L MEX3D ZFTRAF1 MGRN1 PPIL2 BIRC7 UBE2K RNF19B UBE2NL UBE2D1 TRIM9 RNF225 TRIM67 UBA6 RNF43 IRF2BP2 ARIH2 RAG1 TMEM129 RNF222 TRIM49C RNF169 MNAT1 TRIM10 RNF141 IRF2BP1 UBE2F VPS18 TRIM7 UNKL DZIP3 TRIM49B RFFL TRIM23 RNF44 MSL2 NEURL3 CCNB1IP1 RNF135 TRIM38 RNF2 RNF185 TRIM34 MAEA RNF17 UBE3D TRIM43B RNF214 SMURF2 RNF114 TRIM8 RNF115 UHRF2 RNF224 RNF122 TRIM41 UBE3B TRIM61 PCGF6 RNF207 RNF216 TRIM75 KCMF1 BIRC6 CBLC RCHY1 RNF32 UBE3A BIRC2 HERC4 WWP1 RNF38 TRIM11 UBE2G1 ANKIB1 UBE2Q1 RNF121 RNF126 UBE2H RAD18 UBE2D2 RNF146 UBE2I RING1 PCGF3 TRIM43 TRIM5 MIB1 VPS11 COP1 TRIM39 RNF13 RBCK1 UBE4A TRIM49 MEX3A STUB1 RNF20 PML TRIM65 NFX1 RNF157 UBE2E1 RNF180 MYLIP UBR5 ARIH1 UBE2R2 BRAP UBE2V1 ZNF598 RC3H2 ZNF521 RNF217 DTX1 VPS41 SMURF1 ZNRF3 TRIM52 UBE2U TRIM2 RNF31 DTX2 RNF19A UNK UBE2J1 HECW1 VPS8 TRIM77 UBE2C PHF7 NEURL1 TRAIP TRIM51 SH3RF3 TRIM56 RNF223 PCGF1 PDZRN4 RNF130 PDZRN3 ITCH RFPL4AL1 OBI1 PHRF1 HECW2 UHRF1 LNX2 UBOX5 TRAF2 PCGF2 HECTD1 TRIM69 HECTD3 FANCL AREL1 UBR4 UBE2D3 UBA7 UBE2O CUL9 ZBTB12 RNF128 SYVN1 SIAH3 RLIM TRIP12 UBE2J2 LONRF1 RNF181 PJA2 TRIM17 HERC1 RFPL4A BRCA1 UBE2QL1 LONRF2 RBBP6 SH3RF2 UBA2 RNF10 XIAP TRIM55 ZXDC IRF2BPL TRIM63 RNF182 ARK2C RNF25 RMND5A MEX3B TRIM54 TRIM40 PELI3 TRIM24 TRIM22 TRIM21 TRIM6 HERC6 SIAH2 MECOM MKRN1 CNOT4 RNF138 ANAPC11 UBE2D4 SH3RF1 RNF148 ZNF280A BIRC3 UBE2N RNF34 TRIM28 RMND5B RNF150 RNF145 RNF7 MDM2 TTC3 DTX3 PEX10 TRIML2 RNF113A CGRRF1 MUL1 HUWE1 RNF144B HECTD2 RNF175 TRIM32 CBLL1 ZFP91 TRIM45 ZNF341 SHPRH PELI2 MAP3K1 RNF213 RLF UBE2V2 RNF113B RNF187 TRIML1 PELI1 RNF139 UBE2G2 TRIM13 RNF152 HERC3 UBE2A AFF4 UBE2E3 UBE2M RNF167 DCST1 RNF5 CHFR RNF123 TRIM3 TRIM60 ZNRF1 RNF215 PCGF5 UBR2 NEDD4 WDSUB1 MIB2 ZNRF4 PEX2 ZFPL1 UBE2W TRAF4 RNF170 UBE2E2 HLTF UBE2L6 RFPL2 UBE3C BARD1 NEURL1B RNF112 CBLL2 TRIM15 RNF26 RNFT2 RBX1 TRAF5 WDR59 TRIM68 UBE2L3

Column: mmc1.xlsx-Sheet1-Unnamed_9
Genes (69): NSMCE4A RASD2 ZMIZ1 EGR2 FSCB HMG20A SLF2 ZBED1 HDAC7 RNF212B HDAC4 MAGEA2B UBE2I MDM2 NSMCE1 NSMCE2 SENP7 RNF212 NSMCE3 RWDD3 RANBP2 SENP5 MAGEA2 EYA1 HMG20B SENP2 SUMO3 RANGAP1 SENP1 PIAS2 SLF1 KIAA1586 MUL1 NFATC2IP PIAS4 SUMO1 RELA PML ZNF451 SAE1 GNL3L SMC6 BCL11A CTNNB1 EGR1 PARK7 TRIM38 TOLLIP GNL3 SUMO4 PIAS3 ARNT UBA2 SENP3 TRPM4 EID3 SMC5 PIAS1 CBX4 SUMO2 TRIM28 IFIH1 SENP6 TRIM27 CAPN3 STX1A TOPORS ZMIZ2 UHRF2

Column: mmc1.xlsx-Sheet1-Unnamed_10
Genes (232): KBTBD6 FBXO15 HIF1A PSMB7 KCTD7 FBXO9 COPS4 FBXW2 DPP3 FBXO22 FBXL5 SPSB2 UBE2D2 GAN CCDC22 ASB3 FBXL7 DDB2 FBXW4 CUL3 FBXW12 KLHL3 MUL1 SOCS3 CUL4B SQSTM1 UCHL3 PALB2 COPS7A ASB16 ASB11 TULP4 COMMD2 KLHL5 RBBP7 DCAF11 UBE2D3 BTRC RBX1 CAND1 COMMD10 KLHL41 FBXL12 CUL9 CUL4A DCAF10 SKP1 ASB5 PSMD14 CCNF FBXO11 FBXO31 COPS6 FBXL8 FBXL3 DCAF17 COMMD9 DCAF8 RNF7 COP1 NPLOC4 FEM1C DCUN1D4 VCP NAE1 FBXO10 LRRC41 COPS8 FBXW8 PSMA4 DCAF4 LRR1 PSMC4 ASB2 CDKN1A ASB13 GPS1 PSMD8 UBXN7 PSMB1 ASB18 FBXO30 FBXO4 PSMA6 UBA52 PUM2 COMMD7 UBB PSMA5 DDA1 FBXW10 FBXL18 KLHL9 WSB1 KLHL13 PSMC1 FBXW9 ADRM1 PSMB3 ELOB COMMD4 COPS3 BTBD1 ANKRD9 KLHL11 SENP8 PSMC2 PSMD6 UBE2D1 KBTBD7 FBXO6 FBXO44 COMMD1 ASB12 RBBP5 KBTBD13 CCDC8 UBD KEAP1 EPAS1 FBXL20 ASB8 PSMD2 SPSB1 SEM1 CUL5 FBXL16 COMMD8 AMER1 FBXL14 PSMD3 DCUN1D1 DCAF7 KLHL42 KLHL22 FBXO41 KLHL25 FBXO32 FBXW11 FBXL13 PSMD13 COMMD3 COPS5 FBXW5 ERCC8 DCAF5 HIF3A FBXO40 SOCS2 KBTBD8 PSMA1 NUB1 OBSL1 NEURL2 FBXL19 BTBD6 FBXO21 COMMD6 ZBTB16 NEDD8 FBXL4 SPSB3 ASB10 UFD1 PSMB4 PSMD11 KLHL2 ASB17 CUL7 DCUN1D3 SOCS5 COMMD5 SPSB4 ASB9 BRCA1 PSMC3 DCAF16 ASB1 KLHL20 FEM1A UBE2F ASB6 PSMA2 DCUN1D5 DCUN1D2 NFE2L2 UBC KLHL21 COPS2 PSMD7 SKP2 PSMD1 PSMD12 FBXW7 PSMC6 PSMA7 FBXO2 FEM1B ELOC FBXO27 PSMB5 LMO7 ASB14 RPS27A WDR5 UBE2M PSMB6 KCTD6 CUL2 PSMA3 UBA3 FBXO7 PSMC5 DCAF6 BIRC5 CUL1 DCAF13 VHL SOCS6 FBXO17 FBXL15 DDB1 WSB2 CISH FBXL22 DTL PSMB2 ASB7 COPS7B WDTC1 ASB4 ASB15

Column: mmc1.xlsx-Sheet1-Unnamed_11
Genes (8): HERC5 UBA7 UBE2L6 USP18 TRIM25 TRIM21 HERC6 TRIM38

Column: mmc1.xlsx-Sheet1-Unnamed_12
Genes (11): GABARAPL1 ATG7 ATG3 MAP1LC3A ATG12 GABARAP GABARAPL2 ATG5 MAP1LC3B ATG16L1 MAP1LC3C

Column: mmc1.xlsx-Sheet1-Unnamed_14
Genes (5): UFC1 UFSP1 UBA5 UFL1 UFSP2

Column: mmc1.xlsx-Sheet1-Unnamed_15
Genes (50): NSD3 KDM5A SETD1B KMT2B PRMT2 SETD2 SETD1A KDM4D KMT2A SMYD4 EHMT1 SETMAR PRMT6 KDM2A KDM7A NSD2 KDM1A SMYD5 SUV39H2 KDM6B PRMT8 SMYD3 PRDM9 KDM5B KDM4A PRMT9 SMYD2 KMT2C KDM6A NSD1 CARM1 KDM1B KDM5C PRMT7 KMT2D PHF8 PRMT5 KDM4C PRMT3 SETDB1 KDM3B SETDB2 KDM3A KDM5D EHMT2 PRMT1 KDM4B SUV39H1 KDM2B DOT1L

Column: mmc1.xlsx-Sheet1-Unnamed_16
Genes (53): B3GNT4 B3GNT8 DPM2 B4GALT7 ALG1 GALNT1 PDCD11 MGAT3 GALNT14 B3GNT9 ALG9 B3GNT2 GALNT3 B4GALT1 B4GALT6 GALNT17 GALNT4 ALG6 B3GNT5 ALG12 B4GALT4 GALNT12 DPM3 OSTC GALNT7 GALNT6 DPAGT1 MGAT5 GALNT16 GALNT13 GALNT5 GALNT8 GALNT2 ALG8 STT3B ALG2 GALNT9 ALG5 GALNT11 STT3A MGAT2 B4GALT2 GALNT15 MGAT1 ALG3 B3GNT7 B3GNT3 DPM1 B3GNT6 GALNT10 B4GALT5 B4GALT3 GALNT18

Column: mmc1.xlsx-Sheet1-Unnamed_18
Genes (10): S100A8 ADH5 PDIA3 NOS2 TXNRD1 ESD GSTP1 TXN GAPDH CASP3

Column: mmc1.xlsx-Sheet1-Unnamed_19
Genes (33): DUSP3 PPP1CB AKT1 DUSP1 MAPK1 TYK2 PTPN1 PRKACA ABL1 PRKACB JAK2 PPP2CA PTPRC MAP2K2 MAPK3 CAMK2G MAP2K1 PRKACG JAK1 CAMK2B AKT3 PPP2CB DUSP2 SRC PTPN11 PPP1CA EGFR CAMK2D AKT2 PDGFRB CAMK2A PPP1CC JAK3

Column: mmc1.xlsx-Sheet1-Unnamed_20
Genes (126): MAP3K7 USP45 BRCC3 ZRANB1 USP17L11 OTUB2 USP32 USP36 TRAF6 USP17L25 OTUD1 USP26 IKBKG OTUD4 USP7 USP4 USP11 USP17L8 USP17L24 USP17L28 USP17L26 USP30 USP31 BABAM2 USP33 USP24 USP2 EIF3F USP17L4 UCHL1 USP39 TP53 MINDY1 UCHL5 USP47 USP13 USP17L17 USP14 MINDY2 WDR48 BAP1 RPS27A PSMD14 VCPIP1 USP18 MYC TNFAIP3 USP35 USP17L20 USP16 USP27X USP10 USP17L29 USP29 USP17L5 USP40 USP25 USP42 NLRP3 JOSD2 USP17L18 OTUB1 TRAF3 USP17L13 USP1 BABAM1 USP5 USP9Y USP17L12 ATXN3 USP8 USP9X USP6 OTUD3 USP17L2 USP19 CYLD USP17L1 STAMBPL1 USP17L30 USP12 USP44 TRAF2 USP17L19 ENY2 WDR20 USP22 STAMBP USP17L27 OTUD7B USP17L22 UCHL3 MDM2 JOSD1 OTUD6B RIPK1 OTUD6A MYSM1 ATXN7L3 USP28 USP38 USP51 USP46 USP15 OTUD5 USP49 HIF1A USP34 YOD1 USP17L21 USP48 UBC USP17L10 USP17L15 USP20 ABRAXAS2 USP17L3 USP37 USP3 ATXN3L OTUD7A SPATA2 USP21 ZC3H12A ADRM1 OTULIN

Column: mmc2.xlsx-Sheet2-Supplementary_table_2_DEGs_between_subtypes
Genes (1432): ANKRD29 PRICKLE2 KAT2B CDC42EP3 UBXN2A APCDD1 NTN4 BEND6 PAX6 ZNF217 PWWP3B ANKRD34A FLRT3 HBB LDLRAD3 CD200 USP3 VSTM2A EFEMP2 FGFR3 PTPRN OXCT1 B3GNT6 GFAP OGDHL ATP6V1H SH3BGRL2 C1orf216 ARMC3 SNAP91 KHDRBS3 ZNF184 LSM11 ARRDC2 GALNT17 YBX1 NETO2 PLEKHB1 AHCYL1 LIMA1 CSRNP3 CD83 STRBP CPLX1 BEND5 EML3 EXTL1 ATL1 SLITRK3 PAQR8 PTPRT TAGLN2 AZGP1 UBE2E2 PPP3CB RBM11 PRRT3 SLC25A18 PALLD CEBPD AQP1 PLP1 KCNE4 UCHL1 ELAVL4 SLC15A3 GPRC5C LCAT ATP2B3 BMERB1 NLK EFEMP1 RHOBTB3 MAP3K9 R3HDM1 S100A16 UCHL5 PLEKHO2 TAF4B GPR158 TOGARAM1 DLGAP2 KCNT2 SALL2 NRN1 CNN2 FAM114A1 RELL1 SERTAD1 CPNE5 RAPGEFL1 DNM1L PHYHD1 CD163 RHPN2 METRN RIN2 JAZF1 ST8SIA3 GLS SYN1 TST CPNE4 WASL LPCAT4 VANGL2 TNC C20orf141 POLR3D GIMAP8 GAD1 CD99 C5orf22 PGBD5 ATP6V0E1 SH3GL2 ZNRF3 PDLIM1 GNG2 IQGAP1 GABRB2 DUSP14 MKNK2 SLC47A2 GIMAP7 CDH9 STON2 RALYL HEYL SULT4A1 AP3B2 STS CCDC9B STAT4 VPS35 MYO16 BAG3 BSN VIP PRKX FAM81B YWHAG RBM24 NPTX1 MARK1 RAB9B PARP14 CDH8 NUPR1 MTMR6 FRAS1 GPR137C TRO CHCHD6 KIAA1217 TTC38 ITPRIP GLIPR2 CHRM1 ZNF462 PLXNB1 FABP3 RBM6 SV2A OLFM3 KIF1C PRDM8 TMEM163 CCDC3 FAM174B STXBP5L CDS1 CD93 PCSK1N TULP3 COLEC12 ATP6V1B2 LNX1 FGF13 UNC5B EFHD2 SEZ6L MT1M SYNGR3 SPINT2 PRPH2 ARHGEF9 SLC44A2 PCSK2 NCDN SNAP25 FSTL5 GLMN KCTD1 CNN3 SLC7A14 TJP1 CCNO GAD2 KCND2 INPP5D INPP4A RUNDC1 ESAM SKAP2 ANKRD34C TP53INP2 EID2 ZIC4 SUSD1 ZNF621 THNSL1 IRX3 ITGB5 SHANK2 VSTM2L LRATD2 TUBB3 OPRK1 FAM81A ITFG1 ZC3H12B MAP2 ZIC2 CYP4X1 VIPR1 SLC4A10 PFKFB3 SYP PRKAR1B MPP7 PNMA3 CNP PDE1A PI4KA NIBAN2 CARTPT CFI ATP6V1C1 TGM2 PID1 SLITRK1 ACTA2 ZNF385B ZIC3 ST6GALNAC5 DLG3 ABCA1 ATP6V1D HIVEP2 HLA-B GRM2 EPHA5 TRIM47 BAG4 PRDX6 S100A12 GIMAP4 FGF9 QKI ARRDC4 TMPRSS5 FOXD1 CMTM3 CACNA2D1 KIAA1958 KCNMA1 HS6ST3 PCYOX1L CLCN4 PLEKHG3 IFITM1 NDRG2 TRAPPC6B FGF14 RASAL2 OVOL2 FAR2 SLCO4A1 HMBOX1 TPM2 ADCY1 ITGA6 BEX2 RGS7BP MIDN GLRX2 TTR RARRES2 CRIP1 BZW2 CHGA KIFAP3 MFSD6 WASF1 ENC1 C1R MCM7 EBF1 C12orf43 ZMAT4 PPP4R4 EFHD1 SRRM4 NOL4 TUSC3 PLCL2 GABRB3 RWDD2B LPAR4 SLC26A2 C1orf198 SOCS3 RTN1 SLC30A3 HSDL1 TAGLN3 CMAS CAMKK1 ASGR1 ABCC8 IFI27L2 PRPS2 HSPA12A CDKL1 TSPYL1 PLA1A UHRF1 TGFB3 RAB3C NUDT10 ST18 ITPR3 CASQ1 FZD7 ENPP5 GULP1 FAT1 GRM8 GPR22 FLT1 GOT2 NPY CLSTN3 CTXN1 MTUS1 CITED2 ADAM23 MCL1 DCLK1 TTC9 LRFN5 NECAB2 APOLD1 PDE2A STAT3 CAMK1G ZDHHC23 PIRT CA10 ATP6V1G2 NXPH2 NEFM LMO4 SV2B ZDHHC22 SLC7A2 RORB KCNG3 LINGO1 VXN PAQR6 CRYM SRPX PLTP USP54 EPCIP SLC10A4 AK5 SLIT2 GPR37L1 GOT1 LDOC1 NAP1L2 USP9Y SELL RGS1 KIF3A FAM107A TSPYL5 FAM167A AMPH ADRA1B REPS2 MSH2 PPP1R14C SYT1 GPSM2 TDRD9 PELI2 NEFH SERPINI2 ATP2B2 NEGR1 ESRRG SLC8A2 IL17RB HLA-A SYN2 ZIC1 MAL2 CISD1 NCAM2 S100A10 TSPAN6 DDX25 ELOVL4 DENND5A GUCY1B1 OSBPL10 WNT10B HSPB3 TMEM196 KIAA0319 MAPK13 PSMG3 KCNA1 ITPKA KIF13B RAPGEF3 NSF FAM133A PLEKHA1 TUBA4A SNTA1 INA SOHLH1 TOX2 SLITRK4 NPTX2 PLCH1 KTN1 NXN CNTNAP1 BTBD8 ADAMTS18 NBEA SH3PXD2B HLA-DPB1 PNCK KCNQ5 SMO ANKMY2 STON1 TOX FH H2BC21 MSI2 EXOC8 VCAM1 FAM107B CYRIA RASL11B DRAM1 SPRYD3 KCNC2 SCD SNCB SCARA3 SLC6A15 SMARCC1 BBOX1 PPME1 NEK7 FKBP5 TIPE3 JPT1 CSRP2 RASL10A NFIA REEP5 SGTB CDKL2 KCNB2 FIG4 NEXMIF CALD1 KCTD16 ID3 CLEC2B DMXL2 CTNNA3 PPL GABRG1 CLIC1 TEAD2 KCNJ10 NRGN GABRA3 CAVIN2 CHRM3 PRKAR2B GABRA4 ATRNL1 AGBL4 SYT4 RUNDC3A VAMP5 FBXO34 PFDN4 GABRD SASH1 SLC25A46 DBI HSPA4L LMO7 SYNPR LPAR1 SCN2A CFB MAP2K1 MYH11 GEM SLC17A6 ACACB CUX2 SMYD2 VRK2 HECW1 XK ITGA7 GABARAPL1 CYP2C8 CFAP126 GRIN2A ADAMTS1 MYOF MOXD1 NPFF GRIN2C THY1 SMIM43 HCN1 DAGLA PCSK1 C19orf18 COL5A2 NAP1L3 NRG3 STAR NCOA7 TCERG1L FBXO16 ARHGEF3 PAK1 ATXN7L3 PTH2R NOTCH1 TIAM2 KCNA2 ENHO ANGPT1 KHDRBS2 CACNA1E GRIA1 NPM2 VTA1 TSPAN13 FOXN2 GPR26 KHNYN CHDH ROBO2 TUBB2A PNMA2 PLCB1 ZNF365 RASL12 INPPL1 CNIH3 EGR1 RIMS3 NRXN1 SGIP1 BHLHE22 OLIG1 SYTL4 SLC14A1 WDR54 SRD5A1 NOSTRIN GNG3 GOLIM4 KCNJ4 RCOR2 MTSS2 PRKCB SLBP PIK3CB SYNJ1 SEMA3G HTR2C PRMT8 MAST3 PKNOX2 ZNF521 GABRA1 FOXO4 IL33R SCN1A SLC7A11 SDR16C5 PLCXD3 EIF5A2 CABYR FBXL2 SLC44A3 DAPK1 RASD2 PAQR9 BASP1 ARL6 OPCML MT1E CPNE8 DOK6 ASNS NME1 PECAM1 PMP2 ADIPOR2 DDR2 ACSL5 PNOC CDH10 FXYD6 CDC42EP1 BTBD10 PTPRO SLC48A1 ANLN RTN3 MAP4K4 GPRC5B SLC6A17 DAAM2 ITGA10 PIN1 STXBP6 NIF3L1 SNX10 CRH SLC2A4RG EFS PELI3 CTDSP1 GMPR KCNV1 MDGA2 ID4 IL4R CEP15 TOLLIP NPY1R CAV1 ARHGEF10 MLC1 NETO1 GFRA2 PPEF1 STOM PTPRN2 PEG10 TP53INP1 ACSS1 NECAP1 SV2C CHD5 ECM2 SCG2 IRAG1 TNS2 RGS4 IRF7 CXCL2 CFLAR IFITM3 BBX MRTFB GLRB GABRA5 GARRE1 DYNC1I1 YARS1 ZFP36 SATB2 SRGAP1 CDK5 MPZL2 RFTN2 TXNIP S100A8 NAGPA MXI1 ANTXR1 SRARP MAPK9 HS3ST4 ELAPOR1 CHGB MEPE IFI27 FOXJ1 ALDH1L1 PLEKHA7 CHST3 SCIN SLITRK5 F12 PPM1H SLC25A22 TMT1A SSTR1 CDKN1A WDR47 MYH10 ERC2 PLAAT4 SLC25A4 CAPS TANC2 MRO RFK PNMA8A RELN CDC40 EGR3 MPP1 LRFN2 WASF2 PPP3R1 CLCA4 AACS AIF1L CXCL1 HSPB2 ADAMTS8 MAML2 ACTL6A SLC26A4 TAGLN PODXL MRTO4 TPBG AP3M2 LIN7B CAMTA1 KRCC1 DLX1 ZNF652 CDH12 CACNB4 NIPSNAP3B OAT MRPL15 SH2D5 LMO3 EPB41L3 AKAP5 FOSB RAB13 ADCYAP1 TRHDE HEY2 PTPN5 VCAN C1QTNF4 SLC25A12 ACSBG1 HS6ST2 FOXC1 TMTC2 STX1A NDE1 TGFB1I1 CACNA2D3 CHST15 KIF3C ITGA5 MYL12A MEF2C TUBB6 FRS3 IL1R1 EEF1D FGF1 NECAB1 CARD6 TCF3 ABTB3 PREPL LPP PTBP1 SPATA13 DGKI PAM INSM2 CACNG3 GPRASP3 RIPOR3 NDFIP2 CRYAB ACVRL1 LONRF2 ARC SHC3 SCN2B SEMA4F CBLN2 SEMA3A C3 STXBP5 C16orf89 MAL POPDC3 RNF175 IGFBP7 XKR4 ITPKB STAU2 GGT5 KCNJ3 RHOC TAC3 ACTR6 CHL1 EFNB3 RCAN2 MINDY3 BMPER DGKB PACSIN1 EMP1 VAT1L PREX1 FGF12 PI16 LRRC4C SEZ6L2 HEG1 WDR7 STAMBPL1 DLG2 CHST6 SLC17A7 MSN TMX4 ADD3 TBR1 NMU UBLCP1 CDK5R1 TCF12 TRABD NEUROD6 AHNAK KCNF1 CD86 SERPINH1 OR2L13 RXFP1 STARD8 RGS7 CNTN3 SEH1L CNKSR2 CLIC4 MT2A WWC3 SIPA1L2 KCNH5 LMBRD2 SYT13 SERPINI1 SLC6A7 MT1H ACTN2 ATP5MJ GPD1L GNB5 SST RSPO2 CDH13 ENO2 APOO MCF2 FAIM2 PARM1 FAM3C VEZF1 CTXN3 GPIHBP1 GRIA4 EIF4EBP2 HERC1 SCN4B KIAA1549 DTNA ANP32B SRGN NAV3 CLEC1A CCKBR EZR NES SERPINB6 CYYR1 B4GALT6 RBP4 CTSH GLRX GPR4 ACTL6B ASB2 GLT1D1 HLA-E TOMM20 TMEM130 TOB2 IFITM2 GNA13 GLS2 GALNTL5 HERC6 ANGPT2 ICAM2 GPR6 ATP6AP1 HMGCS1 NDRG3 VAMP3 CCK FAM162B MAP2K4 FCGRT SHROOM2 KITLG GLIPR1 SMAD6 PAK6 BAMBI ZCCHC24 ELAVL2 DDIT4L SLC24A2 HSPA2 POU6F2 TNS3 TNS1 RFPL2 KCNA4 PLD3 MPPED2 TLN2 DLEC1 UBE2V2 ZNF215 FA2H EDN1 SCN3B OPA1 BST2 NKX2-2 GRIN3A PCMT1 CREG2 OTUD7B TRIM36 GABRA2 PSMG1 PPFIBP2 STYK1 PCDH19 KANK2 GLTP DIRAS2 TRPS1 KLK7 FKBP1B MESP1 YPEL5 PRKCE CLDND1 LRP4 LRRC49 ARHGAP42 PLCD1 BTG1 TMEM132B ZNF540 SACS C1orf87 RASSF2 EPS8 SCG5 TBC1D9 COL4A5 SLC1A3 SUB1 GRM1 TAC1 ACKR5 KIAA0513 EPAS1 PLK2 RHBDF2 CYBRD1 IRAG2 PPP1R13L EEIG2 RIPPLY2 AFF2 EMP2 CORO6 NAPB FHL2 BGN NCALD MYT1L LATS2 S1PR3 FAM131A MT1F ERMN DPY19L2 CTDSP2 PTH1R NMNAT2 SELENBP1 SOX9 TJP2 TRIM56 KLF15 PDE1B ANGPTL4 AVPI1 DOCK1 HAPLN4 VDAC1 SSPN BOK C9orf40 RWDD2A PKN3 DOC2A MID1IP1 FAM181B ARHGAP20 KCNB1 MLKL RNF41 CITED1 PAIP2B DTX3L SMOC1 LDB2 HPCAL4 TMEM14A PTTG1 ATP11C SLIT1 SLC6A12 DPP10 DDAH2 C1QC SLC2A13 SORCS1 CACNG2 NECAP2 ATP1B1 PRRX1 CX3CL1 MOAP1 TIMP4 AEBP1 ZNF697 KALRN GJA1 CAMKK2 TGFBR2 EMP3 FHOD3 OXR1 LMTK2 BEX1 SOX8 EPHB6 TBX2 TNFRSF1B ZFP36L1 CCDC34 SLC9A6 RBM17 GPR83 BCL11A DHRS3 C11orf87 DRD1 HOMER1 APLNR TTYH2 SLC35F3 PDYN LRP10 NHERF1 CHSY3 DNM1 SGSM1 DNAI7 NUAK1 CCNB1 NPTN ITGB4 CYP46A1 SCAMP5 CCN2 YES1 SOSTDC1 DCAF6 SLC16A1 FBXW4 REST SIPA1 TMEM169 PFN2 DHRS11 ACSF2 RIMS1 KIT PDGFRB GSDMD LUZP1 RNF135 PTP4A2 SERTAD4 NDRG1 ISG20 PTPRB LRP11 SLC2A1 ANXA2 USP11 NCKAP1 RGS6 CHD7 CP FMO2 SLC25A14 SLC4A8 LRRC32 AMN1 CEND1 NIPAL2 GBP3 CADPS PDK3 SSX2IP DEPP1 MOBP ITPRIPL2 FAM241B PTPN3 ELOVL7 GNA12 SERPINA3 BEX4 CHN1 APOD TRIM37 STMN2 EHD3 NME5 SGK1 ATP2B1 BCAS1 GAB2 REEP1 LIX1 HLF FCRLB RASGRF2 MICAL2 LIFR CD22 MYO10 CDK7 GSN C2orf80 IFI16 VSNL1 SPARC PON2 KCNS2 PCDH8 CCNJL PNMA8B CCDC85A OCA2 CAP2 STXBP1 LZTFL1 ZCCHC12 COPG2 CALB1 LANCL2 IL17D ZHX2 WWTR1 RAB6B CNTN5 ANXA5 MGP TRIP6 TRIP13 S100A4 SP1 GRIN1 CBLN4 NUDT14 GABRG2 BCL6 KCNAB1 RAB22A BBS7 ZBTB20 FOS AKAP6 TRIL ABLIM2 RIT2 KLF4 HPCA GRIA2 PTDSS1 PRKAA2 FRMPD4 SORCS3 GPI KRT222 BEX5 ECHDC2 RIMBP2 SMAP2 PSD2 STEAP2 LY6H CSMD1 GRIA3 DDN TOMM34 AP1S1 ANO3 ABCC12 TCIRG1 PPARGC1A CSRP1 RAPGEF2 HVCN1 DCN RRAGB KCNIP4 RFX4 ANXA6 DLGAP1 MACF1 PRSS3 GBP2 PDK4 G3BP2 ANKRD40 APOC1 SATB1 TTC39C CYP26B1 POP7 STAT5A TMEM123 LEF1 MAGEL2 PCP4L1 HSPH1 KCNN3 CFAP36 LRRN3 ACOT7 TMEM132D RNFT2 UNC13A NELL1 NKIRAS1 SLC16A14 BNIP2 PBXIP1 CBS MT1X NDFIP1 SMPX SLC12A5 VIM SLC44A1 SLCO2B1 TMEM158 MYOM1 LTF FBXW7 PREP NRXN3 CAVIN1 CD44 ZHX3 CYRIB KIF5B ITPR1 CLDN5 TMEM59L GDA TIMP1 OPN3 LDLRAP1 ZWILCH TAFA2 ACTR3B KCNS1 RPRM UGT8 MAP1S TNFRSF21 COL18A1 CNNM1 NEFL TPRG1L ATP2A2 BCAT1 CLTB DACH2 ATP6V1E1 NUDT11 BTG2 GPRASP1 AKR1C3 TARBP1 DYNC1LI1 LRTM2 RAI14 GJA4 SLC8A1 NAP1L5 S1PR1 PDE4D SERP2 MINDY1 CFH TRUB1 FAM174A PHYHIP CALY POGLUT3 ENTPD3 CPNE9 ASPHD2 RIMS2 IFI44L PEX11B CENPB GABBR2 MYOM2 MYO5A RNF128 SPHKAP TMEM121B CENPF FREM3 MCHR2 PLSCR4 EFCAB7 RAB31 LINGO2 VGF ZNF25 OLFM4 RPH3A PPP3CA ZNF280B PTTG1IP UNC5A CLSTN2 CHM FAM135B ROBO4 SERPINF1 MRAP2 FBXL16 PCLO KANK1 TRNP1 ATP1A1 THRB MAPK10 RPRML PCDH7 TENT5A FGFRL1 MPPED1 EHD1 ADAMTS9 DIRAS1 QPCT CABP1 XAF1 AASDHPPT PHGDH RAB39B LRRTM1 CAMKV TBL1X DYNLT3 MAP9 RAB15 FOXO1 NTNG1 RALGDS GREM2
